Paper: PMC6523735
Source: Rummagene, which extracts columns of genes from supplementary tables. Genes are given as human symbols even where the study used another organism, and not in the table's order.

Column: cells-08-00338.nxml--Gene_Name
Caption: than 1.5-fold following miR-130a overexpression: 28 genes were upregulated and 4 genes were downregulated (**Table 2**)  List of differentially expressed antiviral genes identified by PCR arrayMYD88ISG15RELADDX58TRADDMAPK3CASP10CTSSMAPK1TBK1IRF5TLR9IL18ATG5CD80CASP1
Genes (16): IRAK1, CD86, MX1, MAP3K1, JUN, DHX58, CXCL11, TLR7, IKBKB, FADD, SPP1, PYCARD, IL6, NFKBIA, PYDC1, MAPK14

Column: cells-08-00338.nxml--Gene_Name_1
Genes (16): ATG5, MAPK3, MAPK1, ISG15, CASP10, CASP1, TRADD, IRF5, CD80, TLR9, RELA, IL18, MYD88, RIGI, TBK1, CTSS
